Paper: PMC12597819
Source: Rummagene, which extracts columns of genes from supplementary tables. Genes are given as human symbols even where the study used another organism, and not in the table's order.

Column: 41588_2025_2371_MOESM3_ESM.xlsx-Supplementary_Table_1-Supplementary_Table_1_Meta-analysis_results_for_the_association_between_gene-level_somatic_driver_alterations_and_genetic_ancestry
Genes (165): CTCF BRCA1 CIC NTRK1 STK11 ERRFI1 IGF1R FGF19 PIK3CB CDK12 FGFR1 SMARCB1 PARP1 VEGFA FUBP1 SETD2 MYCL BAP1 AURKA BCL2L1 DNMT3A TGFBR2 PDGFRA EP300 CRKL MSH2 PDCD1LG2 TET2 TERT CCND2 FLT3 NOTCH1 EZH2 TSC2 NBN KDM6A GNAS MSH6 FGF4 FBXW7 ASXL1 ARID1A AR IRS2 TBX3 GNAQ PBRM1 PIK3C2G MCL1 MAP3K1 MED12 CCNE1 CDC73 CHEK2 BRD4 AKT2 RAF1 LYN JAK1 NFE2L2 TP53 SMARCA4 PIK3R1 PPP2R1A CBFB NF2 HGF H3-3A U2AF1 CREBBP PTEN NTRK3 SMAD4 RPTOR APC ERBB4 VHL RB1 CUL3 HRAS IKBKE KIT BRCA2 RBM10 CDKN1B CDKN2C INPP4B SPEN FANCA ERBB3 SOX9 MLH1 AKT1 ATRX EPHA3 HNF1A AKT3 CDKN2B ERG NFKBIA MITF ATR CDKN2A CDK6 KDR CASP8 SF3B1 PTPN11 EGFR CARD11 KDM5C ERBB2 FGF3 CDH1 CBL CTNNB1 TSC1 POLE GATA3 MET BCOR IDH1 CDK8 MEN1 SRC STAG2 FLT1 SPOP RICTOR KRAS MYCN FLCN RAC1 MDM4 PIK3CA PRKCI ROS1 MDM2 PTCH1 ALK FH RNF43 CCND1 MTOR JAK2 SOX2 CDK4 KDM5A SMAD2 FGFR3 NF1 FGFR2 CCND3 CDKN1A MAP2K4 BRAF MAP2K1 NRAS KEAP1 MYC NOTCH2 NOTCH3 ESR1 ATM CD274

Column: 41588_2025_2371_MOESM3_ESM.xlsx-Supplementary_Table_2-Unnamed_1
Genes (10): EGFR MDM2 TERT STK11 KRAS FGFR2 ERBB2 CDK12 BAP1 RB1
